Source: Rummagene, which extracts columns of genes from supplementary tables. Genes are given as human symbols even where the study used another organism, and not in the table's order.

Genes (5): RPS16, RPS18, RPS29, RPS21, RPS13
Column: ic4c05589_si_001.pdf-0-Unnamed_0

Paper: PMC11962834
